Gene lists read by software from the paper's tables and supplementary files (Rummagene). Names were converted to human gene symbols, whatever the organism studied; row order is not kept.

Genes (740): DTX3L, CPA4, SP100, RPL36A, ANXA10, PAM, CA2, MCM5, MAGEA3, ARL16, MAPK13, DMAC2, FNDC5, ZNF236, UBR1, PDXDC1, RAB2A, ARMCX1, DIAPH3, CRY1, TUBB6, RPS9, HEY1, SEMA6A, BRD2, OCIAD2, KIF5C, CTSB, ELOVL1, PSG4, KCNQ2, TCF3, TIAM1, ITGB5, TUBA4A, ABL2, DBNDD1, ZNF208, NKX1-2, CCDC85B, OOEP, CPA3, PPP4R2, TIMP3, RING1, GLDC, COCH, PNMA2, DTX3, FLRT2, ZCCHC12, LRP1, CLMP, PRRC2A, HNRNPD, STEAP1B, CCDC8, EXOC6, ELP5, SNRPA, MRPL52, ELOB, ECSIT, TNFRSF14, ATF6B, GFAP, COG6, NOMO1, LRATD2, PLEKHA6, MAF, PIGW, MFAP4, SALL1, SPOCD1, NEFL, UGT8, SOX4, RBPMS2, SNAP23, PTPRR, B4GALNT3, PCSK6, AGPAT1, EFHD1, GRB10, IGFN1, ALDOA, CLINT1, GOLM1, MT1E, PYCR1, HNRNPC, ZDHHC7, SP140, CCRL2, KDM6B, ABCB1, FIGNL1, LAMA4, SEC22B, RNF167, GSDME, ANPEP, REXO2, RPL27A, AP2A2, ARPC4, RGS4, C12orf75, TFPI, IFIT3, SLC35D2, TUBB, ANKRD44, ABHD4, PELI2, ITPA, PDPN, DPP9, UNC5B, ARID3B, MME, PHYHD1, NAGA, ARPP19, MBD1, CASP4, MSI1, ILF3, CD163L1, CAV1, CNTNAP4, GTF2H4, ELL2, C1orf115, SRSF12, ID2, AOX1, MSX2, EPHA7, PNMA8A, PPM1E, TUBB2B, TMBIM6, ENPP4, PHLDA1, MAGEA2, CANX, CCND2, SPP1, IL1B, GCNT3, RPS6KA2, PPP2R2C, HSF4, PIN4, HNRNPH1, TNFAIP2, NAV2, QPRT, BASP1, CDX2, ZIC5, MSI2, EEPD1, DDX39B, RPL4, FTH1, IL1A, TERT, CKB, FAM107B, HLA-DQB1, PLEKHG4, RBM17, COL14A1, TBXAS1, CD44, ZNF711, YWHAE, RPP21, STAT6, POSTN, GPAT2, ZNF703, NRP1, NIBAN1, MLPH, CPNE7, POU3F2, PLPBP, PNKD, RENBP, TM4SF1, RPS18, MMP1, COA6, PDE2A, ATP8B1, ATXN10, GNAL, SLX1B, EMP3, TSC2, TSPAN15, UBE2D3, PEG10, FMR1, ASPH, PBX2, TCEAL7, FBXL16, TBX1, COLEC12, BEX5, TMEM230, HOXB13, DIPK1B, CD68, ADGRL1, KEL, GIPC3, CTSF, ASPNAT, EIF4A1, DLG3, SMIM11, TMEM161A, SAT2, NRARP, ABCF2, LOX, RAB28, TREX1, DNAI4, ID4, CSTA, RIN2, CYRIB, HOXB9, SCG5, ISYNA1, DHCR7, MBNL1, PAX6, EIF3C, MYOF, SPTLC3, ZIC3, SMN2, CPVL, EVI2B, ITGA6, MICA, MFF, PKP1, QSOX1, GLB1L2, CASP1, EMILIN3, VEPH1, SLAIN2, HLA-DPB1, EPB41L3, NPTX1, CYFIP2, NUP107, NFIX, PCID2, FAM133A, KLHL4, LENG8, MFAP2, LGALS1, DSC2, HMGN5, LAMC1, GAS1, DAP3, NRROS, RBP1, NCKAP1, P2RY1, CKMT1A, CDA, C2CD5, SERPINB2, RPSA, CDC45, SPEN, MT2A, GNB1, SHFL, NPEPL1, EBPL, TSC22D3, PRR3, CERS1, GPNMB, CAP1, GMNN, GOLGA8A, RNF128, CSAG2, CPNE1, LTBR, ITPRIPL1, NOP2, ITGA7, EIF5A, FGFR3, SLC5A6, MAGEA1, CADM1, CENPV, CSNK2B, NUDT11, MCTP1, UBTF, GRN, LY96, RNF212, ADTRP, NUP210, MBOAT7, TIPE3, EGR1, DUSP9, PTX3, GNG4, CEP250, IGF2, HDHD5, PWP2, MGST1, CSNK1G2, ADGRG1, SLC44A5, PCBP2, IL6ST, MICB, BMP6, GTSF1, HPCAL1, ADAMTSL1, TNS2, SOD2, DNER, ARRB2, EFNB2, RPL8, BID, XPO1, POU4F1, NT5E, INTS11, GNPTG, HEATR1, MAP1LC3A, EVC, CTSZ, ARHGEF28, ABHD16A, FLNB, RIC8A, WIPI1, PSME3, PLAU, QRICH1, TCF19, PUS3, MRPS22, FBXO32, GRK6, TPM4, RND3, STC1, HOXB8, PLD1, EEF2, KCTD12, CHD7, ABLIM3, F8, PSMC5, SLC11A2, MAPKAP1, DMKN, CDKL1, SULF2, PRPSAP2, GPX3, CD63, TLE4, TM4SF19, TLN1, R3HDM2, TMEM154, HSBP1L1, IFI16, ANXA1, PKDCC, MECP2, PDLIM1, GLIPR1, ATP2C1, WASHC5, DHX36, NTN1, SMO, SMOC1, FAM133B, PTGR1, GTF2A2, WHR1, SKP2, POLE3, SIVA1, HSPA1B, IL13RA2, RSL1D1, CCDC3, RPLP0, QPCT, SLIT2, HNRNPH3, TRAPPC13, LPCAT2, VANGL2, BNIP3L, LIN28B, TAPBP, FOSL1, TESC, NXN, IRS4, PPP1R14C, SKA2, LURAP1L, AHNAK2, CALCB, IGFBP2, CSAG3, TRIM26, MYLK, BMP7, DKK3, DKK1, NFASC, KIFC3, FAM111A, RPL15, CKMT1B, PUF60, NUDT10, POLR2J3, ACACA, FLT4, IPO4, MDM2, CHI3L1, SET, S100A2, GNG11, CA12, SERF1B, SLC37A2, RECQL4, DOCK10, MAGEA2B, SLC61A1, TSPAN7, GPR27, SFMBT2, SQOR, KCTD15, FAM111B, PTPRU, GPC3, USP40, PODXL, PRKCZ, FOXM1, TPP1, MID1, S100A16, LBH, NEFM, HKDC1, FN1, ANXA2, VEGFA, RNF220, SLC7A2, CSRP1, MAZ, COX6C, MAGEA6, LARP6, TMEM9, HJURP, GPM6B, TC2N, RPL13, EEF1A2, DNAJC7, TKT, GNPDA1, LMX1B, EWSR1, MRPL20, PRNP, PNLIPRP3, ANGPTL2, FADS1, FRMD4A, GREM1, BCL2L1, HSPB6, MLKL, DAXX, PALD1, SINHCAF, CITED1, RBM39, OTULINL, ITGB1BP1, EN2, TIMM9, PRXL2A, CAST, TIMP1, NFKBIL1, ALDH1A1, CPSF6, EMP1, CCN1, ATP6V0D2, ELOVL2, DACH1, MILR1, NFE2L1, EIF6, PTCD3, SIX2, SPRY1, ZIC2, BAG6, INTS8, DDR1, KCNMA1, COQ8A, KYNU, TGIF1, EPB41L2, EDA2R, HAND1, CEBPA, HLA-E, TFRC, NOP53, RXRB, EEIG1, PRKAG2, TGFB1I1, LYRM2, PLPP2, CERS5, HMGA2, PPT2, TLN2, ERFE, LEF1, IL1RN, PDE4DIP, MMP14, UBC, MAP1A, IAH1, ITGAX, PLEK2, SH2B3, SH3BGRL3, PDGFC, CDCP1, SPEG, GATA4, ELAC2, CTSD, BEND4, PSME2, GAL, PKP2, IFI44, TCEAL3, SNAPC2, POLR3E, CLU, ENO2, DCXR, SEMA7A, NDUFA6, HLA-C, LSR, B2M, KRT8, CA8, SIK1, DSC3, CXCR4, NELL2, NPC2, FOXC1, ATP5F1D, SLC35F1, ECI1, SYTL5, NR6A1, AMOT, RPL9, SHKBP1, ACP5, SERPINB8, EGFLAM, ARHGAP23, NPTX2, GPR50, F2RL2, NSD1, SLAIN1, ARHGAP22, LASP1, FLOT1, PCDH7, TMOD1, NOLC1, HMGN2, CLIC1, IGF2BP3, ITGB3, DPYSL5, MECR, STXBP2, AXL, MMP3, HES1, HSPA1A, BCAS3, HLA-B, BHMT2, RCN1, FAM89A, COXFA4L3, SLC43A3, ARHGEF2, ZBTB10, TFPI2, NEDD4L, CBS, RPL10, BAIAP2, CTSK, PARP14, ALDH18A1, ARMCX2, HSD17B4, FOXF2, PLP2, LGALS3BP, QKI, CTSA, HOXD13, HS6ST2, BEX1, RAE1, WDR11, CAPG, HIBCH, AIF1L, TMEM158, NMD3, LSM14A, NRN1, CDO1, CHCHD10, SFXN3, ADD2, ITGA3, AMIGO2, KIF1A, TSPAN4, HACD3, SPINT2, RPL36, ATRAID, CCDC9B, CSNK1E, SQSTM1, HLA-A, CIZ1, HOOK1, GYPC, MMP2, APP, DDX60L, ZBTB38, HLA-DRB1, IRF9, SMN1, RPL3, PRKAG1, HOMER2, TRIM9, SPSB4, LRRC8E, MX1, CDK16, ABLIM1, NEK6, MATK, FRMD6, FBN2, ABCF1, GPC4, TAGLN, FLNA, GALNT13, PLAGL1, PDLIM3, TGFBI, TMBIM1, SS18, BCCIP, SERPINE1, ACTN1, RIMS4, POLR2F, SH3GL3, RNF122
Column: pone.0197105.s004.xlsx-S3_Table-S3_Table_Top_results_for_human_TSC2--_NT_vs_TSC2__NT_comparison_All_results_with_absolute_fold_change_8_are_included
Caption: 1137 transcripts, corresponding to 768 unique genes, had an absolute fold change ≥ 8 (**S3 Table**)  Top results for human TSC2—_vehicle vs. TSC2++_vehicle comparison.All results with absolute fold change > 8 are included.(XLSX)  Click here for additional data file

Paper: PMC5951544
